Paper: PMC6687657
Gene lists read by software from the paper's tables and supplementary files (Rummagene). Names were converted to human gene symbols, whatever the organism studied; row order is not kept.

Column: MGG3-7-e821-s004.doc-0-Gene
Caption: The mRNA level of five genes were quantified by using primers (listed in Table **S3**)  Click here for additional data file
Genes (6): STAT3 IL6R GAPDH HNF1A ABCC2 HNF4A
